Paper: PMC8062697
Gene lists read by software from the paper's tables and supplementary files (Rummagene). Names were converted to human gene symbols, whatever the organism studied; row order is not kept.

Column: 41598_2021_Article_87987.nxml--HGPS
Caption: combined with these operators for Hutchinson-Gilford Progeria Syndrome (HGPS) and Xeroderma pigmentosum VII (Table **7**)  Top 5 predictions of new gene-disease associations for HGPS and Xeroderma pigmentosum VII by MultiVERSE combined with Average and Hadamard operatorsHadamardTNFVCAM1NUP62ERCC2MCC
Genes (5): SOD1, SOD2, IL6, TNF, NOS2

Column: 41598_2021_Article_87987.nxml--Xeroderma_p_VII
Genes (5): TERF2, TERF1, TERF2IP, POT1, EEF1A1

Column: 41598_2021_Article_87987.nxml--Unnamed_2
Genes (5): SOD2, FN1, TNF, IL6, TP53

Column: 41598_2021_Article_87987.nxml--Unnamed_3
Genes (5): ERCC2, TNF, MCC, NUP62, VCAM1
